Paper: PMC8322095
Gene lists read by software from the paper's tables and supplementary files (Rummagene). Names were converted to human gene symbols, whatever the organism studied; row order is not kept.

Column: 41598_2021_94992_MOESM3_ESM.xlsx-Blad1-Protein
Caption: of synaptic and mitochondrial proteins compared to all quantified proteins (Fig. 4E, Supplementary dataset **2**)  Supplementary Information 3
Genes (101): HOMER3, DLGAP2, SPTB, MTCH2, SHANK2, PPP1R9B, GRIN1, OPA1, DLG4, ERC2, ATP1A2, ABI1, SHANK1, ATP6V1G2, ARPC5, NLGN3, RYR2, NEFM, UFD1, PTK2B, DLGAP1, ANXA11, EPHA4, PCDH1, VDAC1, ADD1, ATP6V1E1, RACK1, VIM, KCTD12, ELMO2, SPTAN1, DAGLA, DLG2, PKP4, SCAI, GRIN2A, IQSEC2, RPS5, SYNGAP1, SHISA6, MYH9, MBP, NEDD4L, PCLO, AJM1, CACNG8, CTTN, ITPKA, GPC1, LRRC7, KALRN, RIMBP2, CPOX, NEFL, SBF1, MAP2, NDUFS1, SPTBN2, WASF1, RAPGEF2, LRRC4B, RIMS1, DLG3, ROCK2, CNIH2, PABPC1, DOCK4, SLC12A2, WIPF3, TNC, PPP3CA, ARPC2, HSPA2, WASL, RTN3, COX5A, NEFH, BEGAIN, GRIA1, EPDR1, IMMT, ARHGEF2, ELFN2, MAP1A, SMPD3, PRRT1, MAP4, ADD2, SPTBN1, PLPPR4, MICU3, PLCB1, GRIA2, HNRNPK, ACTN1, ANK2, BSN, HOMER1, SLC7A5, GRIN2B
